Paper: PMC8373817
Source: Rummagene, which extracts columns of genes from supplementary tables. Genes are given as human symbols even where the study used another organism, and not in the table's order.

Column: can-20-3651_table_st5_suppst5.xlsx-Table_S1_CIP2A_Y2H_interactions-Table_S1_High_confidence_interaction_partners_for_CIP2A_in_Y2H
Caption: Click here for additional data file
Genes (8): LAMB2, SYNCRIP, WWC3, UBR5, GOLGA4, PIK3R1, CIP2A, TOPBP1
